Paper: PMC10798985
Source: Rummagene, which extracts columns of genes from supplementary tables. Genes are given as human symbols even where the study used another organism, and not in the table's order.

Column: 41598_2024_51547_MOESM2_ESM.xlsx-Supplementary_table_5-Unnamed_1
Genes (75): CUX2, EGR3, CCM2L, TNFRSF10C, CD244, CPNE5, CXCL8, CCR2, ZEB1, IRAG1, NRG1, CXCR4, CSNK1A1L, DACH1, C3, TRAF3IP3, MYCL, CASS4, PRLR, ADAM8, STK32B, CLEC4C, OLFML2B, PXN, SELL, RIPOR2, NTSR1, EPHB1, SLC4A10, ANGPT1, TMEM71, JAK3, MMP25, ADM, ENPP2, EDNRB, VIPR1, CSGALNACT1, TLR10, ANXA3, S1PR3, KCNH4, LTF, AFF2, TRPM6, KCNA5, NEIL3, F13A1, ADAMTS2, ADAMTS14, IFITM5, PTPRS, NECAB2, FFAR3, HGF, CSF3R, PLXNC1, NLRP6, AEBP1, NME8, LTBP2, BMP2, DYSF, PF4V1, MGAM, HRH2, CYYR1, LILRA1, SULF2, CRISPLD2, ANKRD22, GPR141, ACP3, KY, F2RL1
